Paper: PMC11067025
Source: Rummagene, which extracts columns of genes from supplementary tables. Genes are given as human symbols even where the study used another organism, and not in the table's order.

Column: pnas.2320421121.sapp.pdf-8-Unnamed_0
Genes (14): BAG5 CDC42BPB CKB COA8 EIF5 INF2 KLC1 MARK3 PPP1R13B RCOR1 TNFAIP2 TRMT61A XRCC3 ZFYVE21

Column: pnas.2320421121.sapp.pdf-25-Unnamed_1
Genes (29): ANXA4 BACC1 BCL2A1 BIRC3 CABLES1 CCR7 CD74 CFLAR CLEC7A CXCL10 CXCL9 DOK5 ETV6 FLNB HVCN1 ID2 IL21R IL2RG IRF4 MALT1 MGAT3 NFE2L3 NFKB2 PLEK RASGRP3 RELB SPI1 TRAF1 WNT10A

Column: pnas.2320421121.sapp.pdf-25-Unnamed_4
Genes (31): ANXA4 BCL2A1 CABLES1 CCND2 CCR7 CD44 CD74 CD83 CFLAR CLEC7A EPB41L4A ETV6 FLNB HVCN1 ICAM1 ID2 IL21R IL27RA IL2RG IRF4 JUNB L1CAM MGAT3 NFE2L3 NFKB2 NFKBIA PLEK RELB TNFAIP3 TRAF1 WNT10A

Column: pnas.2320421121.sapp.pdf-25-Unnamed_7
Genes (31): ANXA4 BIRC3 CABLES1 CCDC28B CCR7 CD74 CFLAR CLEC7A CXCL9 CXorf65 DOK5 EPB41L4A ETV6 FLNB HVCN1 ID2 IL2RG IL6 JUNB L1CAM LMCD1 MALT1 MGAT3 NFE2L3 NFKB2 NFKBIA PLEK RASGRP3 SPI1 TNF TRAF1

Column: pnas.2320421121.sapp.pdf-26-Unnamed_3
Genes (18): CCDC28B CCND2 CD44 CD83 CELSR1 CXorf65 EPB41L4A ICAM1 IL27RA IL6 JUNB L1CAM LMCD1 NFKBIA SEMA4A TNF TNFAIP3 TRAF3IP3

Column: pnas.2320421121.sapp.pdf-266-C17orf49
Genes (12): BIRC3 CCDC28B CELSR1 CXCL10 CXCL9 IL6 LMCD1 RASGRP3 SEMA4A SPI1 TNF TRAF3IP3

Column: pnas.2320421121.sapp.pdf-266-Unnamed_4
Genes (12): BACC1 BIRC3 CCDC28B CELSR1 CXCL10 CXCL9 IL6 LMCD1 MALT1 SEMA4A SPI1 TRAF3IP3

Column: pnas.2320421121.sapp.pdf-273-SEMA4A
Genes (13): BACC1 BCL2A1 CCND2 CD83 CELSR1 ICAM1 IL21R IL27RA IRF4 RELB TNFAIP3 TRAF3IP3 WNT10A

Column: pnas.2320421121.sapp.pdf-273-Unnamed_4
Genes (16): BACC1 BCL2A1 CCND2 CD44 CD83 CELSR1 CXCL10 ICAM1 IL21R IL27RA IRF4 RELB SEMA4A TNFAIP3 TRAF3IP3 WNT10A
